Gene lists read by software from the paper's tables and supplementary files (Rummagene). Names were converted to human gene symbols, whatever the organism studied; row order is not kept.

Genes (1052): IL36G IL36R CCDC74A ARL10 SMC1B KLK7 ZNF878 ZNF253 KRTAP9-9 MYH2 FOXL2 FAM180B SACK1E KRTAP19-5 TMPRSS11D GOLGA6L7 ZNF721 SCG5 LGSN XKR7 VSNL1 AMIGO2 CA9 NHLH1 KRTAP4-5 PLIN5 CYP4F2 ROBO2 PCDH19 LTF PHF21B NECAB1 ZNF596 DUOXA2 MMP3 HFE ZNF670 KRTAP10-2 KRT86 HCAR2 INSRR RASSF10 GAD2 MATCAP1 CMYA5 PCDH9 UGT1A7 KCNH8 ANKRD30B FANCD2OS KRTAP10-8 SPRR2F KRTAP9-2 ATOH1 CENPI SLITRK5 CHRNB4 ABCG5 STAC2 LMAN1L RNF223 ATP8B2 ALDH1L1 ZNF491 CCNA1 RD3 ZNF420 E2F5 WNK2 TEAD2 OSR1 MSX2 MEX3B ZNF732 SMIM8 PLA2G5 KLK6 PDZK1IP1 RNF43 SH3GL3 TMEM52 SOX9 DDN LY6D CALML3 GCNT2 PTPRG LOXL1 CHRNA1 GSTT2 SLC6A13 PLEKHA6 FOXD3 IRF6 NUDT21 CSRP2 TMTC4 LRRC38 PRIM1 WASF3 CALB1 ZNF397 SLC35D3 WDR17 RAB38 SLC35E2B RPL39L HSPB6 KRT73 PRKAA2 ZBBX NAT16 GOLGA8T DKK3 C3orf18 TBC1D30 GALR1 EGR3 GABRG3 NCCRP1 TENM3 AADAT CCL20 PEX5L HOXC13 SAA2 TMPRSS13 PPAT RSPH1 CHI3L1 TMEM170B SHE OXCT1 ZNF782 SPATA46 OBSCN ATRNL1 BMP2 AJM1 IGDCC3 GLIS1 FLNC KRTAP4-1 TMPRSS3 KLK9 IL20RA SLC5A9 CYP2C18 LCE3A SBK2 SMARCC1 INSM1 CHDH ADCY1 SATB1 KRTAP3-2 GLDN CDC25A CACNA2D2 PIK3R2 DISP2 RNF112 TFAP2C RNF150 KIRREL2 KRT33B IL1A WNT10A KRT38 DSEL UTP14C RBP4 TRABD2B CST6 TMEM63C ASB15 NSD2 ALDH3B2 CLCN5 TMPRSS7 SYDE2 ACP5 ANKK1 PYGO1 SLC18A1 DCAF16 SYT6 SLC43A1 S100Z NPAS1 CHAMP1 PLA2G4E RMI1 PM20D1 BAMBI KRTAP4-2 GRP DAPL1 FERMT1 PRRX2 HAP1 ASCL1 PPM1E DRC1 CCNE2 ESRRB LRP8 KIF5A IGSF10 KRTAP4-12 PCDH20 ISL2 ROS1 SLPI CA7 CFAP221 GNAO1 IBSP AKR1C3 MLXIPL KCNH4 AK4 FAM149A SLC19A3 NOS1 WDHD1 ADIPOQ NSMF KIF12 WNT3A TOX3 CNGA3 KRTAP5-4 HBEGF NOL4 HES2 KIAA1586 KRT16 ONECUT1 PARP1 ADRA2A H2BC11 DMRTA1 HAUS6 KRT14 IGFBP6 SEMA3E MCM4 CLXN VIPR1 AQP4 ALOX15B PCK1 ARMC3 RASSF6 GGT6 ARHGAP11A PADI4 SERPINB3 STEAP3 CLIC6 KRTAP4-7 OSGIN1 SCN3A CA11 ZFHX2 ABCG8 PTHLH GRK4 SYT4 AADACL3 HSBP1 PRSS8 LRFN5 KRTAP5-3 CDK5R1 CDA DYNC1I1 DNAI7 SULT2B1 PLEKHG4 NALF1 PPP4R4 AASDHPPT TNFRSF13C INCA1 DEUP1 FAIM2 BICDL2 C5 NKX2-2 CYS1 GABRE KRTAP4-9 MYO3A BAHCC1 TRIM17 DMBX1 THEM6 NKX6-1 DUOXA1 CACNA1E LYPD6 NALF2 KLHL24 CTSV KRTAP12-3 TCHHL1 FIGN B3GLCT SETD6 KRTAP9-8 CYP2S1 SLC6A14 CHRNA5 TGM3 DNAJB5 TCEA3 CACNA1A SLFN13 SPINK5 NPHS1 ZNF711 NBEA KRT15 POU3F2 UBXN10 PRUNE2 ROPN1B PHLPP2 KHDC4 CPAP LGALS1 ARHGEF9 SACS CBR3 MMP17 SNTG1 HP TM6SF2 NEFL INA SLC5A7 KRT83 CASP8AP2 WNT6 EPN3 IGSF9B CTTNBP2 ERC2 SLC6A3 CFAP91 INAVA CITED4 HSD17B2 C1QL2 RBFOX1 C6 TMEM54 CLEC12B ZNF300 CXCR2 SPRR2D KRTAP19-1 TRIM9 HEPHL1 CMTM7 MAEL LGR5 NRIP2 DSG3 TENM2 CCR3 KRTAP2-4 ELAVL2 GRIN3A ZNF804A SH2D5 HS3ST6 NR2C2 FOXA1 GYG2 KCND2 DLX5 NCR3LG1 STUM UPB1 KLHL14 EME2 KRTAP9-4 QSOX2 EFNA5 PTPRQ SAP25 RBBP8 KRT34 CARMIL2 CHI3L2 ABCA4 BSN KRT31 KCNN1 EGR2 AKAIN1 GAL NAE1 ADAMTSL4 FAM216A ACP3 AWAT1 PCDHA8 KRTAP10-5 SCRT2 RANBP17 NAP1L3 GLTP PKP2 ANKRD30BL ALDH3A1 DLK1 KRTAP2-2 GSE1 CNFN WDR49 ZFP30 MYO5C IRX4 CCDC51 CERS3 PLIN4 CXCL5 DGAT2L6 KATNB1 GRIP2 RAET1G KRTAP10-11 GSDMA ELF2 GPRC5D INPPL1 WNT5B MARK1 PDIA2 CSPG4 KHDRBS2 SPAG6 SRY KRTAP5-5 ANO5 TF PDIK1L C5orf24 GINS2 DGAT2 PON3 KRTAP10-9 MFAP4 CERS1 CEACAM4 KLK13 CDK5R2 SPRR2A HSPA2 KRTAP4-11 KRTAP10-7 ZRANB3 CKAP2L REC8 MAB21L1 ZNF286A SPRR1A CCDC88B PTGER3 LIN28B ZNF189 KRT75 KRTAP1-5 FADS6 KRT72 CIDEC KNL1 DACH2 STK17B FABP4 ZFP1 H4C8 NEFH KBTBD8 ABCC6 ELAPOR1 KRTAP10-12 GCK CEP170 COQ8A CNTN2 SPRR2B CXCR1 CNNM1 GPHN DACT1 FZD9 PACSIN1 USH1C PTPRT NEFM PYCR1 ST8SIA3 KRT85 RASD2 CYP4F11 ELF3 GPRC5C SPRR2E MNX1 LAMB3 COXFA4L2 KRT39 ASPNAT RFC3 CDKAL1 PLEKHA5 HHIPL2 ADGRG3 IGFL2 GPR12 TEKT2 C3orf52 GRHL2 PLEK2 KRTAP4-8 LMOD2 FUT9 EDA2R ENTREP1 COL9A3 LCT SYNM GPR15LG MEP1A GABRB3 RBP1 CHRDL1 S100A14 PRSS21 LRRC26 LCE3E KRTAP12-1 BCKDHB CD300LF NRXN1 VIP EYA2 AMIGO3 KLK10 SPDYE1 SPON2 TTBK1 RTN2 TMC4 VSIG8 HCN4 C19orf33 CTNNA2 ADAMTS13 PLPP4 KRTAP2-3 GLRB ARTN CWH43 STEAP1 CAMKV S100A7A SOSTDC1 ARHGEF35 CIDEA PCOLCE2 KIF26A RNASE7 CNTLN RXYLT1 MAPK4 FAXDC2 VASN PTPRK CLEC18A CDK18 KRT37 SHANK1 PEX1 HFM1 ADTRP PKD1L2 KRTAP10-4 FAM171A2 LYPD3 SYCP2L DLG2 STX1A PCDHA2 C1QTNF12 CNOT6 CHN2 DACH1 SLCO6A1 CYP24A1 GDF10 B4GALNT3 LRRN2 KCNK1 POTEM TCN1 GATA2 TFF3 KRTAP9-3 KRTAP17-1 RELN TMEM61 HDAC9 ZNF239 ADRA2B KRT32 CHST10 KRTAP10-1 P4HA2 OTOGL ZMAT1 LRRC73 FAM184B B3GNT3 ENDOU DMC1 TFAP2A OSR2 CAPNS2 ZSCAN1 NRK SDR16C5 JPH3 CAPN8 KCNIP1 CCL24 SLC51B KRT81 MLLT11 TACSTD2 RCBTB1 SLN SEPTIN3 ZNF185 ZNF493 HAO2 BUB1B ANXA3 CABLES2 SERPINB4 LRATD1 PIRT SACK1A ODAD2 COL8A1 KRTAP8-1 MS4A15 SERPINB13 KRTAP16-1 GPR27 CCDC178 APBA2 FRMPD4 CYP4F3 RIPPLY2 OTUD7A HEPACAM LRRC14B KRTAP4-4 FBP2 NTN3 LAD1 DPP6 CACNA1B RHCG GRHL1 PCDHA6 KRTAP2-1 NEK1 SOD3 PIR SPINK1 CCNO BAIAP2 ADIRF LGALS9C TMEM169 VWDE FOXE3 CSF3R ALX4 GOT2 AKR1C1 ARHGAP11B S100A11 OPRPN BARHL1 NPBWR1 ANK3 ELOVL3 SYNJ1 BNIP5 HECW2 WNT11 IGSF22 LDHD ALK SALL1 GDNF NTRK2 ZNF778 FGF9 MICAL2 DSC2 MTMR7 CAP2 C6orf163 OGDHL B3GALT5 SEMA5B KRTAP4-6 AKR1B10 GFRA3 ENOX2 NCAN CADM2 POLE2 HADH TMEM74 TGM7 ZNF616 ARHGAP18 KRTAP5-11 ADRA2C DNAJC5B TEX14 SERPINA3 NHLH2 AVIL CFAP210 CDH2 RAB3IP VGF MIMS2 NFE2 PENK KRTAP7-1 NEUROG2 BCL2 PERP HERC2 SERPINI2 ANK1 CACNA2D3 AWAT2 MAP6 NKAIN2 CSTA TAAR6 RBBP8NL ANGPTL7 CHRNB2 TLX1 LHX4 ACSBG1 AKR1C2 CSDC2 FANCA IL36RN ERBB4 AADAC MTCL3 SALL2 FOXG1 ATP12A CEBPA SPRR2G CDCA7 ZNF285 EPHA10 GJB2 CNPY1 THRSP SRD5A2 TFAP2B CFAP251 SLIT1 VSTM2B ZNF320 IL24 ZNF610 PPM1N TGFA NGB CXCL1 PCDH15 SIGLEC12 PCDHGC4 MTAP NELL2 SPDEF PIEZO2 BEST3 FOXS1 TRPM2 MLPH ZNF418 ART3 SYN2 SPATA6L GALNT13 KRTAP5-8 CXXC4 SLC24A5 CLEC4F TRPA1 EPHB3 KLF5 CA6 NAA16 FBP1 PNLIPRP1 ADCY2 ZNF718 BARX2 GCKR ADGRA3 CKAP2 NMRK2 CRIP3 CCDC110 ETV4 SUSD4 SCHIP1 CHD5 DNALI1 MMP9 FAM3D TMEM178B PRSS22 NIM1K KRT6B BCHE SPOCD1 EPHX3 SPRR1B PCSK9 UNC13A ZNF135 GFRA1 DLX6 CDKN2A P4HTM SDK2 CABP7 CCN1 MYEF2 FXYD1 CRHBP PHKA1 CIMAP1D MOGAT2 ZNF551 STX19 CFAP77 PKD1 SIX1 SLC7A14 ZNF883 S100A3 PODXL TLX3 IL1R2 LONRF2 RAMP1 ABCA12 ZDBF2 RTL5 HBA1 HEMK1 DIRAS3 WHRN CACNA2D1 MT4 WASF1 HPDL SOX21 HSF4 KRTAP1-1 ZFP82 KRT84 ANKRD18B PSORS1C2 IGFBP2 HOXA6 CPA4 KCNJ15 MN1 ANKEF1 PLEKHB1 NIPSNAP3B KCNQ3 SLC25A27 RFPL1 OTUB2 TRPV3 DLX4 RGS16 ATF3 CECR2 CSRNP3 HCAR3 ABHD12B S100B ISLR2 AKR1B15 PLK4 ZNF695 ZG16B MPPED2 PSG4 IL33R NTRK1 METRNL KLK12 LCN2 ZMYM2 PYGL KCNN2 KBTBD6 PRODH2 KLK8 CPNE6 BLCAP CPE ZNF157 ZC3H12A TNNT1 KRTAP5-2 KRTAP5-7 UGT2A1 H1-2 CES3 KRT33A ZNF280B GPRIN2 PAK3 ALDH2 FCGR3B SATB2 KRTAP5-10 PRKG2 PCDHA11 CFAP90 MRAP2 LCE3D ATP8A2 RSPRY1 HOXA9 ITPRIPL1 CCDC74B HOXD13 COL22A1 SLC1A6 DRC11 ABCA7 GNG4 HAPLN4 WNT8B LEP DNTT PADI3 ZNF667 DMRT2 TEX15 POLR1E SEC14L6 DNASE1L3 PNPLA1 CFAP45 FGF14 TSSK2 PARD6A NRG3 PGLYRP3 RPGRIP1L CHST9 HIPK2 FNDC4 EGFL6 HYAL3 CHRNA3 NFIB PAX5 PAX1 ODAD3 MDGA1 IGSF1 UNC79 TDRD5 S100A2 SLC26A9 GPR158 PAICS LGALS12 EPHA7 PLIN1 FAM25A RXRG SMIM1 NUP58 CHST8 ASPHD1 SALL3 ZNF215 ZNF367 SYT12 THRB CCDC181 POU4F3 KRTAP4-3 PROK2 GLCE PCDHB5 NAV2 SEMA3D GJA1 GDF9 CELSR3 SAA1 CRIP2 SYN3 EHF GPD1 PIANP WFDC12 MYT1L TUBB3 KRTAP19-3 GMCL2 KLF7 CRCT1 LZTS3 RFWD3 CSF3 SYT9 C5orf46
Column: mbo006163126st2.xlsx-MCC_count-Table_S2_Significantly_differentially_expressed_genes_between_virus-positive_and_-negative_tumors

Genes (41): GPR87 RNF157 CBFA2T3 ZNF25 SERAC1 ALKBH2 MUC16 NUTM1 ZNF221 FANCC LASP1 LRRC46 FAM234A NEFH SETX PTPRB PRF1 MUC17 CDH10 ZNF215 RAD21L1 FHOD3 FLI1 RNF213 STK11IP FMN1 RELN PURG ITPR1 KCNF1 IL7R FMN2 PTPRR ANAPC4 PCDH17 COL2A1 ABHD4 HEATR5A NF1 CHEK2 ZNF90
Column: mbo006163126st1.xlsx-09156-050-Unnamed_5

Paper: PMC5210499
